Paper: PMC5349851
Source: Rummagene, which extracts columns of genes from supplementary tables. Genes are given as human symbols even where the study used another organism, and not in the table's order.

Column: elife-19272-supp1.xlsx-A_bZIP_sequences-Unnamed_1
Caption: families and encompassing the diversity of all 53 bZIPs encoded in the human genome (**Supplementary file 1A**)  (A) bZIP sequences. (B) DNA library and primers. (C) DNA stabilized bZIP dimers. (D) Oligonucleotide sequences for EMSA. (E) ROC-AUC. (F) Expression of bZIP genes. (G) ATF3 dimers in ChIP-seq peaks. (H) GREAT GO annotations. (I) SNP fold-change predictions.DOI: http://dx.doi.org/10.7554/eLife.19272.022
Genes (36): ATF6 CREB3 XBP1 CREB3L3 BACH2 BATF3 CREB1 BATF ATF4 CEBPE ATF6B NFE2L3 FOS NFIL3 CREB3L1 ATF3 MAFF BACH1 NFE2L2 ATF2 ATF5 DBP NFE2L1 BATF2 MAFB DDIT3 MAFG JUN NFE2 HLF CREBZF MAF CEBPG JUNB CEBPA FOSL1

Column: elife-19272-supp1.xlsx-F_Expression_of_bZIP_genes-Supplementary_file_1G_mRNA_expression_of_selected_bZIP_genes_in_H1_HEPG2_K562_and_GBM1_cell_lines; elife-19272-supp1.xlsx-F_Expression_of_bZIP_genes-Unnamed_1
Genes (10): FOSL1 BATF CEBPG JUN BATF2 FOS JUNB BATF3 CEBPA ATF3
